Source: Rummagene, which extracts columns of genes from supplementary tables. Genes are given as human symbols even where the study used another organism, and not in the table's order.

Genes (95): HOXA5, THAP1, PAX4, OTX1, UNCX, RAX2, MSX1, SNAI2, LBX2, POU2F2, GABPA, ESX1, MEF2B, YY1, HOXA2, GSX1, NFATC2, VSX2, HOXB3, EN2, ZNF384, HOXA10, MEIS1, ID4, BSX, ZEB1, MEIS3, KLF4, MZF1, DLX6, EN1, SPIB, EHF, RHOXF1, FEV, ELK1, NFIX, ELF5, FIGLA, HNF4A, TFAP2A, FOXI1, SOX10, LHX2, GATA5, EMX2, VDR, LHX9, NFIA, SPI1, PRDM1, TCF3, PDX1, GATA3, TBX5, NKX3-1, MEIS2, TCF4, NFIC, FOXC1, USF2, MEOX2, NFATC3, OTX2, ZNF354C, HOXB2, MIXL1, MSX2, ASCL1, ETS1, RAX, ISX, LMX1B, VSX1, GBX2, TFAP2C, GATA2, ALX3, PRRX1, HESX1, BARX1, SIX1, SHOX, SOX15, FOXL1, NOTO, GBX1, SOX13, MEF2D, CDX1, NRF1, FLI1, TEAD3, GSX2, MEF2A
Column: 12967_2023_3907_MOESM6_ESM.xlsx-TF_binding_sites_list-TF
Caption: GO enrichment analysis of genes more frequently altered in Cluster 2 revealed that the 5**6**  Additional file 6: Table S4. List of transcription factor binding sites in both human MIR135A promoter elements. List of putative transcription factors binding sites significantly enriched in MIR135A1 and MIR135A2 promoter regions

Genes (105): GNAQ, ETNK1, PDCD1LG2, APC, RHOA, CTNNB1, CBL, PTK6, ATF1, CDK6, PIM1, TNFAIP3, MAP3K1, RHOH, AKT1, HOXA11, CASP8, CBFB, CYLD, ACSL3, VHL, CREB3L2, CNBP, RAC1, TMPRSS2, EGFR, RBM10, CCND1, DNMT3A, CXCR4, NF1, ABI1, PRKAR1A, FUS, PPP6C, KEAP1, ATRX, PRKACA, PTEN, MEN1, NRAS, PBX1, PBRM1, NF2, KRAS, SFPQ, CRLF2, PPARG, CDH1, QKI, TP53, MET, RB1, HNRNPA2B1, SIX1, POU5F1, FOXA1, FHIT, POU2AF1, NFE2L2, FGFR2, FCGR2B, CCNB1IP1, EIF4A2, ELK4, CCDC6, KIT, PIK3R1, CD79B, BRAF, BAP1, H3-3A, TERT, HRAS, H3-3B, DDIT3, CDC73, CCND2, FGFR3, LCK, IDH2, PHOX2B, TCL1A, IDH1, SF3B1, CANT1, RABEP1, SPOP, WIF1, HEY1, MYD88, EPS15, DDX5, IL6ST, CIC, KDM6A, EPAS1, NPM1, AXIN1, SUZ12, PAFAH1B2, CALR, GNA11, FUBP1, ZRSR2
Column: 12967_2023_3907_MOESM1_ESM.xlsx-105_Signatures_V2-MutGene
Caption: patterns induced by recurrent mutations, we developed a novel integrative procedure summarized in Fig. **1**  Additional file 1: Table S1. List of the 105 derived onco-signatures. List of 105 onco-signatures used in the paper

Paper: PMC9885701
